Gene lists read by software from the paper's tables and supplementary files (Rummagene). Names were converted to human gene symbols, whatever the organism studied; row order is not kept.

Genes (487): ISX, CASK, XRCC2, AK2, TBC1D5, TLE1, RRAGB, DEFB115, CBLN1, PLCL1, TGFB3, FHIP1A, RGSL1, PSEN1, CFAP126, SMOC2, POTEA, ASIP, MED13, HEPHL1, USP7, RBM19, SLC6A5, DYM, TRIM16, ANAPC16, PRDM9, COL26A1, CASR, RHOU, RNF112, THRAP3, NBAS, AGTPBP1, INTS9, RALYL, FCGR2A, TNMD, ERBB3, YIPF4, PJA2, PPARD, COLEC12, CARTPT, KRABD4, PPP4R3B, GAGE12D, CDKN3, PARN, ROCK1, FOXD4L5, A4GALT, PDCD2, OSBPL3, COXFA4, CBLB, DST, ALDH1A1, LRP2, PXDNL, NOC4L, CTNNA3, TENM4, ALKAL1, PBDC1, PAK1, SCFD2, STON1-GTF2A1L, ZFP36L2, CSMD3, ATP8A2, OR4F16, SENP7, NDUFAF1, FAM110C, IL1RAPL1, PRMT2, GPR132, PRPSAP2, RPTOR, EML2, COLEC11, ZNF875, CDK14, ZNF595, ZNF81, GPR45, PAK2, CCDC87, ATL2, ADGRL3, CIT, HK2, LPA, ANKRD7, SV2C, IQCF2, ALLC, TRIM64, CYSLTR2, HP1BP3, TBC1D32, CNTN1, LUZP2, PPP1R2C, CACTIN, EBF1, PRSS48, OCA2, CYP2F1, PHKA1, TTC19, GTF3C2, ZNF184, ACYP2, FNIP2, PCDH10, CCT8L2, SLMAP, SEL1L, KANSL1, RWDD2B, ACOT11, AFTPH, DTNB, PPP4R3A, KCNU1, SLC38A9, CHST2, NUP93, TULP4, CDK5RAP2, TMEM100, GGPS1, AP3B1, PCSK5, UBR1, KLHL24, NMB, NRXN1, NBPF6, DCAF12, RPS6KC1, RRBP1, INO80, VPS53, HSD17B6, OTOGL, TM4SF1, GNRH2, ADAMTS14, RALGAPB, SPATA31H1, NBPF20, NEURL3, MRTFA, HLA-C, CLPB, OR4C46, HYLS1, GABRG3, NALF1, SPRY2, AVPI1, CAMTA1, PANK3, TRIM42, TTC1, CPXCR1, SHISAL1, ZNF665, UNC5D, NBPF8, TMEM178A, HSF2, NRIP1, PYGO1, GPHN, SAMHD1, TEX11, SLC16A2, REEP3, IQGAP3, METTL15, PARK7, TP53TG3, SPTB, TM9SF4, RNF214, DLEC1, KCNF1, ADGRD1, RCBTB1, GOLPH3, PLAC8, BCKDK, RHOJ, DEGS2, PLS3, HTR1E, COL23A1, STARD6, ZXDA, LHFPL4, SMTN, TXNRD1, ESR1, PRKAG2, HUWE1, LETM1, ADORA2B, PAPPA2, ARHGAP19, MELK, PKHD1, IFT52, PCDHB14, MAP3K1, USP22, SIL1, SDK1, ANK2, PDE11A, ZFP37, RHOC, PCNX1, HIGD1A, MROH5, EDARADD, ST6GALNAC3, ATP7A, OR1G1, EVL, GCNT1, ACOX2, CD82, PBX3, CNIH3, NR4A2, TMPRSS15, CNOT2, DPH6, MUC1, TP53TG3B, BNIP2, PCDHB11, ST7L, HSPBAP1, SLC9A1, PABIR3, COBL, PRKAA1, TTLL11, SPOCK3, TENM2, BRF1, ZAN, CASP8, EEF2KMT, GLRA1, RBBP6, HACE1, VIPR2, FAM90A10, KIF16B, LINGO2, KLHL41, XYLT1, KAZN, ERBIN, RAPGEF2, UMPS, PRAMEF9, PTPRD, TAF1, CCDC66, PPP2R5A, CENPC, EGR2, TRIM2, DNAH3, CATSPERT, ME3, ZNF117, ABCC2, SNX10, SIMC1, AMDHD1, ZDHHC20, ZNF92, YWHAZ, EDEM2, FBXO28, ABLIM1, CHLSN, ZC3H15, FAM241A, TTC5, WDR20, HFM1, KIAA1958, C1QTNF3, CYSLTR1, DNAH14, ACADS, THSD7A, LRRC4C, SEC61G, ALG10B, ZNF664, SLC25A12, TTC39B, GNL3L, KDM4C, TSPY3, NBPF14, ACSF3, PSPH, DCC, SERAC1, ADAM23, RABGAP1L, STPG2, AHRR, JARID2, RHEX, DGCR6, PSPC1, OMP, MANF, ACTR3C, ROBO1, ANHX, SPATA6, ADGRV1, SLC6A3, GORAB, SYTL4, NIPBL, SPMIP11, OTULIN, CLIC4, CCDC63, IGFBP7, ZFYVE16, SLC35D4, BRWD3, NFIB, FAM227B, PCDHB15, SMPDL3A, GEM, MCUB, SLAIN2, TBCA, PCMT1, EXOG, RPEL1, JAG2, NGF, SMLR1, UGT1A3, NBPF9, SPRY3, RNGTT, KCTD8, MAMDC2, ZNF486, STRIP2, FAM20C, PTPRF, NEU1, CCDC86, PRR20D, CYB561, INPP5B, CFAP20DC, IL2RA, CREBBP, GRIA1, HGSNAT, PTBP2, DLG2, SENP5, SLC2A11, GPER1, TMC7, HLA-DRB5, IRAK1BP1, RNF19B, CAMP, NUP153, SNRPF, BLOC1S2, TMEM47, LSM14A, DNAJB9, RAD23B, DNAJC25-GNG10, MAP4, CLEC12A, SULF1, ACTR3B, SLITRK5, KITLG, KHDRBS3, SPIN4, GNAQ, ZNG1B, PRKX, KIF26A, SRPRB, PHF8, ZNF780A, PPP1R8, PNPT1, STS, PTPRG, OR8B8, ARHGAP21, EPM2A, IL9R, SLC39A10, TRAPPC11, KLF4, IFT140, RAD54L, UTP14C, PRF1, VCX, CACHD1, NBPF12, EIF3C, DPEP1, SEMA6D, KYNU, SON, NBPF10, ZNF28, GTF2H5, OR10J1, MACF1, TMEM239, MACROD1, SIPA1L2, DNAJC13, KATNAL1, FUT8, VGLL2, TMX2, URI1, METTL21A, POLH, NDFIP1, CLDN4, ARFGEF2, ANKRD30BL, PGBD2, SLC51A, TMEM202, WDR5, ALKAL2, OCLN, NLK, FAT3, ACAA2, HDDC2, HLA-F, PMF1, MAPKAP1, PLEKHG4B, SORCS1, TLE4, SHANK2, RFC3, PRDM1, PAIP1, SOWAHB, ACSL3, CMSS1, GADL1, PIK3CA, CYP1A1, MAGI1, MYC, SPATA2, AGL
Column: 13148_2020_996_MOESM2_ESM.xlsx-1_MACS_control_unique_genes-Gene_Symbol
Caption: For the regulation of nucleoplasmic LAP**2**  Additional file 2. Table S, Sheets 1. MACS control unique genes. Table S, Sheets 2. MACS DCM unique genes. Table S, Sheets 3. SICER control unique genes. Table S, Sheets 4. SICER DCM unique genes. Table S, Sheets 5. MACS control GO genes. Table S, Sheets 6. MACS control pathway genes. Table S, Sheets 7. SICER control GO genes. Table S, Sheets 8. SICER control pathway genes. Table S, Sheets 9. SICER DCM GO genes. Table S, Sheets 10. SICER DCM pathway genes. Table S, Sheets 11. MACS control overlap genes. Table S, Sheets 12. MACS DCM overlap genes. Table S, Sheets 13. SICER control overlap genes. Table S, Sheets 14. SICER DCM overlap genes. Table S, Sheets 15. 60 SICER candidate genes

Genes (10): FIBCD1, NRXN3, SIK1, TWIST2, PSMD14, KCNH2, LGALSL, UCN3, DLGAP1, ZNF716
Column: 13148_2020_996_MOESM2_ESM.xlsx-2_MACS_DCM_unique_genes-Gene_Symbol

Genes (171): GPR26, MN1, SFMBT2, AGAP1, SLC18A2, KCNQ3, PRR5L, AGK, HMX1, LHX9, RASD2, GLUL, MVK, GALNT16, SERPINA12, AKAP7, ETV5, DCLK1, SPATA19, NBPF4, DSC1, HS3ST4, SMOC1, OR4C45, FANK1, EIF3M, SYK, CACNG2, PLEKHA2, LHX2, F11, VRK1, WDFY4, ROR2, TRABD2B, TAS2R38, SLC35F3, BAGE, HSF2BP, EFCAB6, MYEOV, SALL1, ZNF667, GOLGA1, ZNF423, TRIM2, TMEM233, MSRA, KLF6, CRMP1, NOTCH2NLA, ADAMTS12, TNFRSF19, SULF2, CD5, IFNE, JAKMIP1, BANP, MAN2B2, GPR139, ARHGAP40, DAP, SLC22A7, KRT14, RIPK4, TLE3, CTNND2, RFLNA, TRIO, TRPV4, PALLD, ERRFI1, GREM2, CMIP, ANO1, NGEF, DNAI7, PLG, IL31RA, TSHZ3, TAS1R2, UHRF2, HHLA1, AGPAT4, CLASP1, NOS1, MSX1, XRCC5, ZFP92, AK3, OSBPL5, TG, TLR10, GPR37, FZD10, CYP4F2, FAM204A, SEC22B, RIPOR2, USP29, TMEM132B, CMKLR1, MGMT, ZNF557, GJA3, FOXN3, ADAM12, GABRP, DAAM2, ZBTB40, PPP6R2, AFAP1, ZC3H6, TNR, ABLIM2, CRYL1, GPA33, PNMA1, SIK1, IQSEC3, SEZ6L, TINCR, CDH13, BCL2L14, SPATA3, GATA4, ABCC1, CST1, CIITA, RILPL1, IGSF21, GLB1L3, BCL11A, GSTA3, TBC1D1, PSMC2, SPSB1, RYBP, GCNT2, BFSP2, ABCG1, UCN3, LYPD1, TSHZ2, NMT2, FZD2, TAS2R40, STK25, RAN, FGF9, IRX2, PVALB, MAEA, KIAA0825, NPTX2, ABCC4, PCBD1, RIMBP2, TBC1D22A, TNFRSF8, TUBGCP3, ART1, PTER, COPS8, TCEA3, DYRK1A, GNA12, NCK2, ZFP64, KNG1, ZBTB8A
Column: 13148_2020_996_MOESM2_ESM.xlsx-4_SICER_DCM_unique_genes-Gene_Symbol

Genes (492): RHOU, METTL15, SPTB, PRDM9, LHFPL4, PLAC8, RAD23B, NUP93, ACSF3, CNIH3, CSMD3, VIPR2, PKHD1, SIL1, COXFA4, RAPGEF2, NR4A2, SPMIP11, ALKAL1, TTC39B, TTC1, DEFB115, ACOX2, GAGE12D, RABGAP1L, CHST2, CYP1A1, UMPS, PCDHB11, SHISAL1, ANKRD7, UBR1, PGBD2, MAMDC2, RNF19B, CYP2F1, ACSL3, PABIR3, TTC19, PRPSAP2, IGFBP7, MYC, YIPF4, SULF1, IFT52, DGCR6, PCNX1, EDARADD, ALG10B, CNOT2, NBPF10, ST6GALNAC3, PRKAA1, MACF1, IQCF2, SEL1L, DPH6, NDUFAF1, STPG2, OR4C46, NRIP1, POLH, NLK, SLC6A5, TRIM16, VGLL2, GPHN, WDR20, HUWE1, SPRY2, ALDH1A1, TSPY3, OCA2, ARHGAP21, DTNB, SPATA31H1, ADGRV1, PANK3, LSM14A, ZC3H15, KLF4, TMC7, EEF2KMT, PSEN1, STON1-GTF2A1L, TMX2, PRMT2, CASP8, OMP, THRAP3, ANHX, DNAJC25-GNG10, LRP2, NBPF14, KAZN, HLA-F, GPR132, RWDD2B, MED13, PRAMEF9, HYLS1, CDK14, REEP3, CCDC66, HP1BP3, KLHL41, SLAIN2, SON, IFT140, RBM19, TRIM64, AHRR, SEC61G, SPOCK3, ATP7A, NEURL3, GPR45, HEPHL1, MRTFA, CYSLTR2, SENP5, KDM4C, ACTR3B, PCDHB15, OR4F29, SEMA6D, PRKAG2, PCDHB14, NGF, TM9SF4, ABCC2, HFM1, PARN, NBPF20, RPS6KC1, VCX, PARK7, DLG2, AGL, WDR5, PHF8, PCMT1, SYTL4, HLA-C, ADAMTS14, CBLB, TMEM100, NALF1, MELK, UTP14C, RALYL, PLS3, GLRA1, CTNNA3, ZDHHC20, YWHAZ, KATNAL1, HLA-DRB5, CPXCR1, EXOG, SERAC1, KHDRBS3, CD82, PRF1, DCAF12, EVL, FBXO28, ADAM23, FUT8, THSD7A, RPTOR, NBPF6, SLC9A1, STS, TMEM202, ACOT11, CREBBP, PPP2R5A, ACAA2, SLC35D4, SIMC1, CLPB, MAP4, USP22, CBLN1, CCDC87, PLCL1, SPRY3, SLC38A9, CLIC4, VPS53, KIAA1958, SMPDL3A, DNAH3, NOC4L, ANK2, ATL2, BRWD3, ZFP37, PPP4R3B, TM4SF1, IL1RAPL1, INPP5B, ASIP, ARHGAP19, TAF1, NBPF12, ATP8A2, CLDN4, USP7, SORCS1, NEU1, TRIM2, SDK1, COBL, CHLSN, ALLC, GPER1, RGSL1, FAM241A, RRAGB, PXDNL, TBCA, CCT8L2, TMEM178A, A4GALT, KITLG, ADGRD1, SLC51A, DYM, DEGS2, TEX11, OR8B8, EBF1, TMEM239, ZFP36L2, OR1G1, ME3, EDEM2, GOLPH3, DNAH14, GADL1, CIT, HGSNAT, ZNF595, SNRPF, GORAB, SCFD2, IQGAP3, SMOC2, SIPA1L2, IRAK1BP1, PTPRF, COL23A1, MANF, DNAJC13, DST, ALKAL2, PNPT1, XRCC2, HSD17B6, ERBB3, KYNU, KLHL24, NMB, AFTPH, TLE4, SMTN, ISX, PPARD, PLEKHG4B, MAGI1, AP3B1, AVPI1, XYLT1, PDE11A, SRPRB, LETM1, HDDC2, RFC3, TP53TG3B, IL9R, KIF16B, PCDH10, RHOC, GGPS1, RRBP1, PDCD2, SAMHD1, SLC16A2, CMSS1, ANAPC16, SPATA6, PRKX, TMPRSS15, TTLL11, PTBP2, URI1, SLC2A11, PPP1R8, CENPC, TLE1, MAPKAP1, CACHD1, ZNF664, NBPF8, SOWAHB, SV2C, INTS9, BCKDK, LRRC4C, KRABD4, FAM90A10, ADGRL3, PBX3, RNF112, COLEC12, BNIP2, PSPC1, NBAS, PPP1R2C, PPP4R3A, ZNF875, KCTD8, LUZP2, JAG2, CDKN3, CATSPERT, ZNF117, SPATA2, MACROD1, POTEA, CCDC63, PRR20D, ACYP2, AK2, NIPBL, COLEC11, ST7L, CAMP, BRF1, CFAP20DC, ZNG1B, HACE1, ZNF665, CARTPT, CLEC12A, COL26A1, PTPRG, SMLR1, TGFB3, MAP3K1, SHANK2, CCDC86, CDK5RAP2, RAD54L, CASR, CASK, BLOC1S2, TP53TG3, SLC6A3, FCGR2A, NRXN1, ADORA2B, ZNF81, INO80, FHIP1A, TXNRD1, DCC, DPEP1, HK2, TRIM42, ARFGEF2, SLMAP, PAK1, CFAP126, PAK2, CYB561, SLC39A10, PRDM1, TNMD, NFIB, DNAJB9, UGT1A3, C1QTNF3, GTF3C2, SLC25A12, DLEC1, CNTN1, SNX10, PTPRD, TBC1D5, SLITRK5, ZNF780A, CAMTA1, GABRG3, PBDC1, ROCK1, ESR1, FAM227B, GCNT1, FAM20C, ZNF92, HIGD1A, ACTR3C, PAIP1, FAM110C, LPA, PAPPA2, GEM, ZNF28, FOXD4L5, MCUB, MROH5, TENM2, TTC5, TULP4, IL2RA, CACTIN, STRIP2, FRG1, RPEL1, METTL21A, KCNU1, NDFIP1, PRSS48, GRIA1, RTP5, OSBPL3, PMF1, PHKA1, PJA2, OR4F16, TPTE, PCSK5, ANKRD30BL, MUC1, HTR1E, HSPBAP1, ZFYVE16, OR10J1, ERBIN, TBC1D32, RNF214, UNC5D, TRAPPC11, CYSLTR1, AGTPBP1, ZXDA, TENM4, GNL3L, PYGO1, JARID2, ZNF486, NBPF9, RNGTT, EPM2A, CWH43, EML2, EGR2, KANSL1, RCBTB1, OCLN, KIF26A, TMEM47, ZAN, KCNF1, ABLIM1, GTF2H5, FAT3, GNAQ, PSPH, FNIP2, GNRH2, SENP7, RBBP6, EIF3C, OTOGL, RALGAPB, ZNF184, STARD6, HSF2, PIK3CA, RHEX, RHOJ, LINGO2, ACADS, AMDHD1, OTULIN, NUP153, SPIN4, ROBO1
Column: 13148_2020_996_MOESM2_ESM.xlsx-11_MACS_control_overlap_genes-Gene_Symbol

Genes (15): OR4F29, PSMD14, TPTE, CWH43, FIBCD1, FRG1, DLGAP1, KCNH2, TWIST2, LGALSL, SIK1, RTP5, ZNF716, UCN3, NRXN3
Column: 13148_2020_996_MOESM2_ESM.xlsx-12_MACS_DCM_overlap_genes-Gene_Symbol

Genes (973): IGSF21, TMEM132D, HHAT, TRIB2, PTPRM, DIS3L2, ATF7IP2, TLL1, KCNH8, IZUMO1R, SNX16, RABGAP1L, BMPER, FOXC1, PTER, FGF9, ZNF248, RHOU, TAS2R40, TCERG1L, SEL1L, ZNF254, CHSY3, TNFSF11, SYK, PCLO, FAM153A, PKIA, TMEM233, DDAH1, ZFP64, DAP, METTL15, STPG2, THSD4, NMU, POTEA, DPP6, GABRG2, KCND2, ARRDC4, ENOX2, PALLD, TPRKB, DLEC1, CIITA, SMOC2, RAB3C, ID4, TRIM49B, TOX, MCTP2, CACNG2, GPR139, PKHD1, USP46, KYNU, CDH8, F11, MAD2L1, PEX5L, RAB38, PXDNL, CNTN3, HINT1, DCDC1, TACR3, PLXNA4, ALCAM, DYSF, BAGE3, TBX3, ADGRL4, SNTN, GALNT13, ZP4, RIOX2, LPA, DMRTA1, ART1, ARPP21, ZBTB8A, SLC5A9, CTXN3, OPRM1, LY86, RIPK4, PLET1, MAEA, ADARB2, DLGAP1, CCDC179, GREM2, SEC22B, TNS3, TBC1D1, CNTNAP3B, KRT14, KIRREL3, OR4C46, DEUP1, HTR1E, SEMA4D, GRM3, FOXA2, PDCD2, PTN, NBPF12, ASMTL, FZD8, SLFN11, EBLN1, AADAT, SUGCT, IMPG1, SLC35F4, CSNK1G3, TCEA3, DDX18, WDR11, RUNX3, PABPC4L, CLASP1, LIPI, PCDH7, KARS1, FSHR, EFCAB6, FAM120B, FRG2B, SLC38A2, TUSC3, CSNK1A1L, NRXN3, FAM135B, PCP4, CSMD1, TNFRSF19, NBPF4, JAKMIP1, RXRA, DMRT1, OR2A1, CDH2, AGBL4, CNTNAP2, PDE10A, DNAH3, DGCR6, OCA2, ALK, VRK2, FBXO33, WSCD1, POM121L12, ASIC2, SIK1, KLF12, OPCML, UGT2B4, CPXCR1, ZNF385D, FAT2, HS6ST1, MGMT, HS3ST5, SPRY2, ICA1, STARD8, KLHL13, CLDN14, GALNT2, CCN3, COL22A1, TCF7L2, CNTN6, PRAMEF4, NBPF9, MLF1, PRDM1, ZNF622, TBX22, XXYLT1, GRB10, GABRB2, NEGR1, ACO1, ABCC4, SPATA3, LRFN5, TMEM132B, TMEM132C, GIMD1, KNG1, UBE2K, BTBD3, KLF6, RAP2B, NMUR2, LRRTM4, PSMC2, OR4C45, HCN1, OR9K2, GALR1, UHRF2, AJAP1, PUM3, CDC42EP3, FAXC, NOTCH2NLA, FSIP2, NUS1, TMEM232, DSC1, RASEF, SLITRK6, SULF2, POPDC3, ADGB, LRP12, FOXN3, CHST9, PLEKHG4B, PRDM7, STK31, PRKX, SLC30A5, CCR3, GPC6, PJA2, DIRAS2, ZNF74, GAS2L3, CKS2, TBC1D22A, KHDRBS3, EVL, CDKN3, MYRIP, KCNQ3, TTL, CAMTA1, COL6A2, MYO3A, RIC3, TRIO, FGF12, ARID1B, POTEM, ZRANB3, GSTA3, TBL1XR1, PPP6R2, LRRC7, ZNF717, CNOT2, SPACA7, RTP4, FRMD7, BANP, SHTN1, GOLM1, RBM33, MDGA2, IL2, CD1B, ENTREP1, SEZ6L, ZC3H6, SPSB1, CENPW, PNMA1, RAG2, ADGRV1, PTPDC1, BAGE, LRRC3B, IRX1, PLD5, RALYL, DNAI7, NOS1, TNMD, KCNH5, HHIP, TENM2, RPEL1, CADPS2, CNTNAP5, DEPDC1, BMP3, CCDC185, EMB, C1orf146, NELL1, ARRDC3, HNF4G, SEMA3D, TBX15, VRK1, FBXO28, PCBD1, SH3BP4, RAB28, IQGAP2, PTH2R, EPHA6, BCL2L14, FAM204A, ANKRD30BL, HACE1, SQOR, RBFOX1, C4orf33, C16orf95, TBC1D32, CPA6, SMOC1, KDM8, GRIK2, CNIH3, MARCHF10, CTNND2, SPOCK1, CD5, GCFC2, RIMBP2, PIGG, ABTB3, RAP2A, DDHD1, NBPF15, TSHZ2, CAPN11, XRCC5, GPA33, PTPRQ, ANHX, MBL2, SLC7A14, HSF2BP, NCALD, GRID1, AGK, LUZP2, ZNF667, KIF16B, FZD10, SLC18A2, POU3F4, TP53TG3D, PDCD6IP, POMZP3, GLUL, MAGEC2, SPAAR, PLEKHA2, MYO6, ABLIM2, GDAP1, PACRG, WDFY4, MEIS2, OR4C13, FGF20, CDYL, TSHZ3, OR2M2, CALN1, PRKN, THSD7B, SELENOK, BCAS3, ALX1, SATB2, SLC15A4, GRM7, RUNX2, PIK3R1, SAMTOR, PPDPFL, EHF, FAM20B, TG, TARS1, OR13G1, OLFM3, SUPT3H, ZNF267, PPIAL4F, TRIM48, NINL, CNTLN, SOX11, DMRTA2, LRBA, CLVS1, TENT4A, TBX18, LCORL, TMEM45B, LNPK, IL31RA, UCN3, C16orf82, RANBP17, NUDT12, TEX47, SLC22A7, SLC7A1, CCDC141, GPR26, TENM4, NOVA1, RYBP, FAM241A, RUMY4, TMSB15B, OR4F29, NPTX2, SASH1, TUBGCP3, TP53TG3B, FZD2, MRPS30, VWC2, SNTB1, GRK7, VPS13A, SAMD5, CACNA2D3, NRP1, GLYAT, AUTS2, TNS1, TNFAIP8, NOAZFP, PEX2, TAS1R2, ADRA2A, RIMS2, CLNK, RFLNA, RAN, CPNE4, PRDM5, LGR6, KCNK9, MARCHF1, PVALB, MTERF1, ROBO1, RIOK2, AFAP1, BCKDHB, TTC14, NGEF, PPP2R2C, EGFLAM, ADAM12, SPHKAP, TMEM260, ALPK2, ALMS1, ZNF595, IGSF11, TLE1, PDE4DIP, FAM20C, PLA2G4A, XYLT1, XIRP2, COL8A1, NR3C2, DNAH9, ARHGAP15, TTC28, PRAMEF8, CENPC, SEMA3E, LRATD1, GRB14, NMBR, ATRNL1, PDE7B, NRXN1, PLXDC2, ENTHD1, CLDN18, ROR2, IFNE, SRGAP2, TEX13C, SALL1, PHACTR1, TANK, XPNPEP1, POC5, MRPL15, TINCR, C9orf72, GABRP, DYNLRB2, DCAF5, GALNTL6, ZNF423, ZFAT, CAVIN4, HS3ST1, USP18, MSX1, SORCS1, EOMES, SLC35F3, RFC3, ELOVL7, LMNTD1, ST8SIA4, GNA12, OSBPL5, ANO1, EMC2, HAO1, CENPE, ETAA1, B3GALT1, SORCS3, PPARGC1A, C6orf58, TRIM2, ACTL7B, COPS8, CDK17, CWH43, CRMP1, SMARCAD1, SHISA9, BCL11A, AHRR, C12orf75, IGFBP7, TPTE, SIX2, KCNIP4, UNC5D, CYRIA, GALNT16, CLXN, KIAA0825, CDH12, BMS1, RAD51B, DBF4, CNTN4, ZNF99, TCIM, TBCEL, DCC, C11orf87, PPP1R9A, DOK6, RP1, FLRT2, STXBP5L, SYN2, FABP5, ZFP42, CTAGE6, IZUMO3, KCNAB1, LRRC4C, CDH18, FOXF2, FOXD4L5, CDH6, DOCK1, RFTN2, LMBRD1, USP29, NBPF10, CMKLR1, ADAMTS3, CTNNA3, FZD1, DYRK1A, ZBTB40, GOT2, OTUD1, MPHOSPH6, ZWINT, OTULIN, STIM2, SLC44A5, GPAM, FSCB, TRABD2B, SPEF2, FGF10, TLE3, CA8, B3GALT2, SYT1, ERRFI1, AGTR1, ETS1, BANK1, RGS7BP, RAPGEF2, BRINP1, KIAA1217, TPK1, HMX1, CHRNA7, ETV1, DRD1, CST7, NUF2, DSCAM, ADCY2, MAP2, SIMC1, KCNH2, NPNT, ALG10, RPRM, PLK2, GJA3, MAL2, DCAF12L2, TRPV4, PTBP2, DLGAP2, CPO, ARSB, RFPL4B, CCT8L2, MCHR2, THBS2, PSMA1, IL9R, KCTD3, FOXL1, AKAP7, TBCA, SLCO4C1, ABCC1, NBPF20, ARHGAP40, CRYL1, TMC3, DTNA, PTPRT, TP53TG3, SOX14, SPTSSA, BPI, POTEH, OR11H1, MPDZ, MUCL1, HS3ST4, NMT2, CYP2C8, ADGRL2, DCLK2, NXPE2, MARS2, ADAMTS20, SPTLC3, FANK1, CDH13, RFX4, CCSER2, SMAD1, NR4A3, SLC39A10, HFM1, CST1, TECTA, CATSPERE, MYEOV, TRIM77, POTEG, ZHX2, EDA2R, SYNPR, SFSWAP, RTP5, KCTD12, CMIP, SUDS3, FAT3, CCSER1, KCNJ3, CD109, ZSWIM5, LHX2, OR4A5, ONECUT1, WDR72, CDH9, PRLR, SOX9, GLRX3, ZNF716, SH3GLB1, PPIAL4E, MSRA, NBPF8, MVK, FHIT, TMCO5A, EDIL3, ALG10B, DAAM2, TMEM114, TSN, ZFP92, DHX32, LHX9, USH2A, MTRR, DRC11, NBPF14, OR14J1, DNAJC3, WDR41, DNER, HYDIN, CFAP144, SOCS6, SH3TC2, CNR1, FRAS1, PMCH, LYPD1, NR4A2, MINAR1, TPO, EYS, NPSR1, TNFRSF8, HTR1B, GHITM, CTNNA2, PTH, ZNF737, FOXG1, ACMSD, GRIA1, TAFA2, ATOH1, ARHGEF37, ADGRB3, ETV3, KCTD16, MBP, BCHE, ASNS, EFCAB3, SLC4A4, SEMA6D, TECRL, XKR9, FAM78B, ADGRL3, PRR5L, SVEP1, ELK3, POT1, AK3, SPATA7, MKI67, PID1, OR11H12, AGPAT4, NRG3, URI1, COL11A1, KCNMA1, ZNF536, SERPINA12, TMEM38B, TPTE2, ADRA1D, ADAR, TMEM196, TMPRSS15, OTOGL, EPB41L3, SPOCK3, CYP3A43, LRRTM3, CST5, PTPRU, TAC1, STK25, GPR37, MANEA, SH2D4B, MME, LDLRAP1, F13A1, CACNA1C, PRAMEF11, LSAMP, MLPH, CMAS, SYT4, RPS24, ARL4C, BBS9, NLGN4X, DMRT2, SPATA19, ACSM4, AGAP1, DOCK10, ARHGAP42, PCDH15, PLPPR1, SCAF4, CYP4F2, NTM, PLG, EFR3A, INTU, OR11H2, PGBD2, KCNU1, TCF4, TMEM215, UBE2E2, DEFA5, SLITRK1, ZNF322, PHLDA1, LINGO2, NALF1, KAZN, GYPC, NAALADL2, SUCLA2, GRID2, SPRY3, EPHA3, MEX3B, AKR1C4, ZNF217, NOTCH2, EIF3M, DOCK8, ETV5, RORB, TLE4, PTCHD4, KMT2C, PRIM2, NKX6-1, PRKAG2, SRRM4, MYOM2, MXRA5, ADAMTS12, NCK2, GATA4, RSPO2, C10orf90, LGALSL, SALL3, GATA6, TRPS1, TNR, ABCG1, GPR39, TEX29, IQSEC3, PRR16, MMADHC, IL15, VGLL2, GCNT2, HHLA1, PRELID2, DPP10, ZNF664, SDR16C5, PDE4D, SMYD3, TENT5A, PPP2R3B, FRG1, COBL, MIS18BP1, CFAP418, TMEM108, BFSP2, FUT8, GOLGA1, BCL2, SPATA18, ZEB1, MN1, LRRC66, SHOX2, EIPR1, GABRG3, PCDH10, GMDS, STK3, MMP16, TAS2R38, SLCO1B3, RILPL1, SNTG2, CDH4, PREX1, CD83, TMTC2, ZMAT4, GRIN2A, PDZRN4, GPR149, ZBED1, OR5AK2, FCGR1A, TWIST2, RIPOR2, C17orf67, PCDH18, ANXA10, BUB3, ARL5B, ATP6V1H, FAM149A, HEPHL1, CFAP20DC, ROBO2, SPIN4, KCNN2, RGMB, EFNA5, TMPRSS11A, TLR10, TRIM64B, OTOL1, GLB1L3, EGF, C8orf34, C6orf118, DNAH5, SLCO3A1, DCLK1, SFMBT2, BRINP3, IRX2, PHACTR3, SLCO6A1, NTRK3, PHKB, GRM5, SMARCA2, TMEM163, REG3G, SORBS2, SCOC, MAN2B2, RASD2, TMEM170B, GDF6, ZNF557, ISL1
Column: 13148_2020_996_MOESM2_ESM.xlsx-14_SICER_DCM_overlap_genes-Gene_Symbol

Genes (60): TMEM9B, DGKB, BMP7, LTBP4, PENK, GRIP1, PRF1, ARHGEF4, GABRE, BCAT1, TENM3, NTRK2, CASC3, MMRN1, ACSM3, WNT9A, RIMS1, SFRP1, NRG1, GUCY1A2, GBE1, HAS2, ETNPPL, NRXN2, RELN, JAK2, COXFA4, SLC9A1, CACNA1E, CCL11, TOM1L2, CYP26B1, CENPF, SH3GL2, AKR1C3, BMP4, PTPRF, NDUFAB1, EPAS1, FANCL, AGPAT5, ARHGAP11A, EIF3CL, ATP1B4, NMB, ABAT, MKKS, AGAP5, EPS8L2, COL24A1, FGF7, CHL1, PPP2R2B, NAMPT, IGSF1, UGP2, BAIAP2, HAPLN1, HAAO, CREBBP
Column: 13148_2020_996_MOESM2_ESM.xlsx-15_60_SICER_candidate_genes-Gene_Symbol

Paper: PMC7788725
